Paper: PMC11210562
Source: Rummagene, which extracts columns of genes from supplementary tables. Genes are given as human symbols even where the study used another organism, and not in the table's order.

Column: Supplementary_material-Suppl.1-s1.docx-3-
Genes (19): RPS17, FAU, RPS24, RPS15, RPS16, RPS26, PSMD1, RPS5, RPS18, RPS19, HTR1E, RPS29, RPS25, RPS27, RPS21, RPS28, RPS20, RPS23, RPS13
